Source: Rummagene, which extracts columns of genes from supplementary tables. Genes are given as human symbols even where the study used another organism, and not in the table's order.

Genes (11): HSPB8 F11 MAB21L3 KRT1 F5 BRI3 C7 TWF1 C3 KRT4 F7
Column: pone.0164185.s002.xlsx-S2_Table-Sq
Caption: described by Katz et al. [29] (Phytolith concentrations for each sample are presented in **S2 Table**)  Phytolith analysis results.OA1 = open air 1; OA2 = open-air 2; RS = rock-shleter; CS = contemporary site.(XLSX)  Click here for additional data file

Paper: PMC5082661
